Paper: PMC12289115
Source: Rummagene, which extracts columns of genes from supplementary tables. Genes are given as human symbols even where the study used another organism, and not in the table's order.

Column: Cytojournal-22-60.nxml-Table_1-Gene
Genes (5): GAPDH IL18 MAP1LC3A GSDMD NLRP3
